Source: Rummagene, which extracts columns of genes from supplementary tables. Genes are given as human symbols even where the study used another organism, and not in the table's order.

Genes (6): BAG6, C6orf47, CLIC1, GPANK1, MSH5, PRB3
Column: BMRI2018-9471723.nxml--Studied_Group
Caption: antimicrobial activity between the groups were highly significant (p <0.001) as presented in the **Table 3**  Comparison of antimicrobial activity between the studied groupsG1G2G3G4G5G6G7

Paper: PMC6040244
